Source: Rummagene, which extracts columns of genes from supplementary tables. Genes are given as human symbols even where the study used another organism, and not in the table's order.

Genes (5): BCR SRY STATH TPR TRAPPC11
Column: v1.xml-TABLE_IV-Feature_combination

Paper: PMC4417425
